Paper: PMC7823211
Gene lists read by software from the paper's tables and supplementary files (Rummagene). Names were converted to human gene symbols, whatever the organism studied; row order is not kept.

Column: mmc1.docx-0-Gene_Symbol
Caption: Multimedia component 1
Genes (5): GAPDH, NPPB, BAX, SOD2, TFAM
